Paper: PMC11324698
Source: Rummagene, which extracts columns of genes from supplementary tables. Genes are given as human symbols even where the study used another organism, and not in the table's order.

Column: 204_2024_3799_MOESM3_ESM.xlsx-CYP1A1_KO_vs_CTL_Table1a-Unnamed_3
Genes (1376): TERF1, NSG1, ABCB9, ISYNA1, RNF8, INA, JAK2, BDP1, STOX2, TMEM65, CEP89, RSF1, FKBP8, JUN, SPDL1, HSPB7, MDC1, PTGS2, F2RL1, TCIM, STAG2, PCM1, ITGAV, FRG1, PODXL, PRKAR2A, PLEKHH2, RIC1, LTBP4, ITPKB, NCOA7, HSPB1, SETD2, FCHO1, ID3, NPEPL1, SRFBP1, GOPC, PDCD11, TANC1, MAMDC2, HYCC2, PGM5, PLTP, AQP9, KPNA4, BCLAF1, USP45, CDHR1, ARSG, CD19, GPATCH8, ATAD5, CTSK, PDCD6IP, DIXDC1, EPB41, OCLN, CGAS, GTF3C3, MTPN, BCL7A, CREB3L2, MYO5A, FBXL6, ATP6V0A4, MT-ATP6, COL27A1, ARFGEF2, ATOH8, TFAM, TPRA1, DNAJC1, ANLN, ACADVL, REEP3, CAPRIN1, PIK3C2A, UBA1, SLC44A2, SASS6, MTOR, IFIH1, SULF2, SRP54, SERBP1, NREP, EID1, ACAP2, PDLIM5, MSL1, ZNHIT6, COPS2, COL18A1, PREPL, YLPM1, R3HDM1, ARL6IP1, NFATC3, MYOZ2, RIOK1, KDM3B, KMT2C, MTF2, ITPKC, RPS6KB2, PNRC1, NUP214, DCP2, HCFC2, MSANTD3, SPEN, ZNF318, NDUFAF2, CDH11, PDAP1, STK10, TNFRSF1B, AKAP12, UPF3B, GOLM1, EP300, ARHGAP29, CNTRL, USP24, ARHGAP27, NARF, YTHDF2, DNAJC24, PARP14, SLC27A1, AFF4, RHOBTB1, CHD3, NUB1, TMBIM1, SERTAD2, CCNYL1, NXPH4, PTMA, NDRG1, MTRR, NDUFAF6, HLTF, RSRC2, TBL1XR1, UPF1, ERLEC1, HOOK3, FBXO34, UFM1, BRD3, HAUS3, CEP63, RABEP1, SLK, TRMT10A, BTBD19, ALPL, GSPT1, CALM2, NETO2, TTLL7, PPP1R1A, QPRT, FLI1, SNX25, CEP85L, BOC, KIF5C, RABGAP1, CRYBG3, MIEN1, S100A5, USP20, PTGIS, TLE4, KIF15, MBTD1, TMTC3, DEF6, ID1, HDAC11, CCNT1, ERICH1, NFE2L3, NPM1, APOA1, SARS1, SLC25A16, KLK10, DDHD1, KIN, KMT2A, RC3H1, RAD23A, INTS6, RAPGEF4, ARID2, MYBBP1A, COL4A2, LARP1B, PPP1R10, FOXF2, ATP6V0A2, TXLNG, TJP3, ARHGEF16, USP30, OSBPL1A, RASGRP2, NR2F1, SENP1, SYNGR3, EML4, TICRR, CFL2, RAB11FIP1, GSDMD, CNOT4, IL7R, BCR, MAPKAPK2, MAK16, THUMPD3, ESCO1, ENTPD2, HACD3, AMOTL1, SHROOM1, SURF1, SENP2, ABCE1, LAMA1, SYN1, ACSL6, RCOR1, PHF6, TCEA1, EPS8, NOP56, NCAN, CIT, MAB21L4, NCR3LG1, SPTBN2, SACS, DPH6, CTR9, SEMA3A, FAF2, PHF20L1, SOS2, PLA2G3, FBXO45, FAM174B, IPO7, HMBOX1, ZBTB41, SLFN11, GMFB, CEBPZ, ATXN2, HSPA12B, PBDC1, DSC3, KCNC4, RALBP1, TNFRSF12A, HAND1, VPS13C, ZC3H15, QSER1, UTP25, LYRM2, PCP4L1, HOXA5, ACKR1, CSNK1G1, EDN1, CETN3, PLSCR4, DIS3, EMILIN2, DCBLD1, IL6, RUNX2, ETV3, CHML, TCEAL8, IFI30, TMEM131, EVI5, EEFSEC, SUZ12, ABHD8, DDX3X, WFS1, MAPK11, MBOAT1, LRCH4, ETS1, ZFYVE9, ALX3, KBTBD2, TRIM2, CMTM4, PABPC1, SMCR8, NT5E, ALCAM, LAMC1, UBN2, LDHC, EPB41L2, SYNPO2, LTN1, CPA4, ZNF689, RBM28, MYO5B, CUL4A, TMED5, FAM20C, ITPR2, KIF2A, ATP2C1, EIF5A2, SNRNP25, MKI67, TAF15, RUNX1, INHBA, IPMK, CEBPG, TEX2, HYCC1, TARS1, IGSF3, BASP1, ZMYM2, CDK12, CHRD, PUM2, LRP10, SETD5, ODF2, DUSP6, ZBTB43, GPCPD1, TNFRSF9, ATP4B, KIF20B, LIG3, LMCD1, KITLG, TMEM179B, KTN1, TLE1, SH2D3C, WT1, TBC1D15, ST3GAL5, DDX21, FST, PIP4K2A, ZNF518A, HSPA4L, KIF5B, PALM3, METTL16, WASHC4, ATAD2, DYNC1LI2, KIF14, STAM2, PWWP2A, PPP1R12A, ADAMTS3, MYO18A, USH1C, SYTL4, MYADM, KIF1A, RALGAPA1, ABTB1, RAD21, SYNCRIP, SIGLEC10, ENC1, GSTM3, IGSF5, KANSL1L, MAST4, KMT5A, PTPA, PEX11G, FNBP1L, AVEN, SMURF2, CYP51A1, FABP5, RPAP3, LZIC, ATE1, RBPJ, TMEM245, SWAP70, SVOP, SETD7, ALDH2, TMEM139, HIPK2, CWC22, ZNF512, PLEKHA3, KDM4A, TTK, TSLIG1, DFFA, NR4A3, CRIM1, FLRT3, STK38L, MIS12, TXLNA, TSKU, POLR1G, THAP12, TADA2B, ENAH, NEDD4, SEC31B, MAP4, FN1, PTPRU, DDX42, PHACTR4, CAPZA2, WDHD1, TGFB2, ARMC1, PRR11, SARDH, SERTAD4, MIS18BP1, TRPC4, COL4A1, DNTTIP2, TAF4, DNAJB6, ICE2, NPAT, SSH2, ADPRHL1, TBC1D23, CD151, KRT18, TM7SF2, ENO1, RBBP5, CLMN, CEP104, NUCLEOLIN, DTX3L, GCN1, HSPB8, CEP162, NVL, DDX27, ZNF236, CPLANE1, MACF1, AHI1, LPGAT1, YPEL4, COL6A1, YWHAZ, MBNL3, RPF2, ASB7, MEAF6, PTPN11, DPAGT1, DDX10, WASF2, NPR3, TMEM47, TINF2, DPY19L4, LRP2, ATP13A4, PHTF2, U2SURP, PDSS1, NFRKB, ZNF462, CDC27, FAM161B, MBNL1, MTA2, ARHGAP28, PRRX1, DMTF1, SNRPB2, FAM8A1, CKAP2L, NUP210, MFGE8, TKFC, TMC6, NOC3L, ZNF397, SLC1A4, SDAD1, CNRIP1, FXR1, ZNF24, NEK1, MORC3, PIR, USP53, STRN3, AQP1, LTBP1, TRAF3, PLBD1, MIER3, ZEB2, INIP, GNG12, CDKN1A, QRSL1, CILP2, CRADD, MEA1, SPIDR, LZTS3, CLIP1, FNBP4, DESI2, GSS, PDZD8, EMB, ZC3HAV1, CTDSPL2, CDC73, CACNA1F, CYB561D2, FIS1, TNFRSF19, GEMIN5, YBX3, SPOPL, CRTAC1, CEP41, PKNOX1, BMP7, GSTA2, KANK1, PPP1R9B, SCAMP1, FKBP15, LAMB3, TNKS2, ZC3H13, SLC2A6, DNAJC9, ZNF800, ZNF322, SHB, CTHRC1, CCDC85C, UNC13D, GOLGA4, SMC1A, PA2G4, CCDC174, SFR1, ITPR1, RASGRF2, SMARCD1, POLQ, CASQ2, SMARCC1, GTF2IRD1, KPNA1, ARHGEF3, TMEM170A, PLEKHA6, ANKRD6, DLG1, ARIH1, ACBD5, KIF23, LRRFIP1, MLLT10, ESF1, CERT1, MCRIP1, MIA3, ZFP30, NUPR1, PLAT, PTGES, ATP2B4, YPEL3, PLIN2, KRAS, AHCYL2, IL1RN, ADAT1, ENTREP1, HBEGF, VCPKMT, STAT1, PPFIBP1, SNX9, NFXL1, VEGFC, TBC1D10B, CDK19, SULT1A1, PTGDR, TM4SF5, IFT81, LUZP1, EBF4, ITGA7, ELOF1, PLEKHA7, CCDC106, SIRPA, MYEF2, NID2, CKAP2, CEP170B, INO80D, FBXL17, INKA2, ZCCHC2, RXRA, AP3B1, APPL1, OSR2, TAB2, HECTD1, EXOC5, ARF4, ELMO3, FAM76A, CEP135, GIMAP7, SUPT16H, ZNF614, TCHP, NKAPD1, PIK3R3, HSD17B12, C1QTNF1, RHOBTB3, CASK, MARCHF7, USP25, SOS1, VCAN, SEPTIN5, TRIM25, IGSF8, ATRIP, ITGA1, DCAF17, DMAC2L, G3BP2, PDIA3, KMT5B, SEC24B, SMC2, GFPT2, FNIP1, HPS5, VEZT, SYNE3, AHDC1, ARHGAP12, SPTBN4, GPATCH11, PEAK1, PLBD2, CCND3, NSUN6, HMGN5, ZC3H11A, SCNN1B, NSD1, ADGRL1, UTRN, GNB4, SETDB2, RWDD4, RBM18, TMEM263, PSRC1, RARRES1, GAS7, PHKA2, ATP13A3, CDCA5, ZCCHC10, COMTD1, ETV1, AGFG1, SLC16A11, MXRA5, CLINT1, SLC26A2, RBBP8, ZDHHC21, L3MBTL2, MAPK6, PSD, MINDY2, ROCK2, DMXL2, SMG1, H1-10, IQGAP1, PGAP6, CHRDL1, UBXN2A, OS9, CACUL1, IL6R, WDR3, ACSF2, MFAP2, HOXA9, NRIP1, TIGAR, MYO1E, STXBP5, PARPBP, CENPE, HERC5, ZMYM4, PTN, CACHD1, MYOF, PTPDC1, ZRANB2, ADAMTSL4, OXCT1, SGO2, LCOR, CEP250, USP8, USP16, EPSTI1, ALDH1A2, UBN1, ADGRG1, SUSD4, BCL2L1, TMCO1, DDA1, CCND1, MICAL3, OTUD6B, C2, ZZEF1, SLF2, DSP, TCERG1, SMC3, STRA6, CRLF3, KMT2E, APAF1, CCKBR, PGM2, CSNK1A1, RIF1, AGRN, SCN2A, RCAN1, RAI14, HCN4, PRKAR2B, CENPK, ZSCAN29, GXYLT1, AKAP11, ALS2CL, PHLDB2, USP34, SCN4B, RNF24, CBX5, USP46, ST14, CDKN1C, PRPF18, CLU, JAG2, ADGRD1, ZCCHC9, CCDC167, NAA16, JMJD1C, NUDT16, SACK1A, CHN1, NIN, MEDAG, F2RL2, OTUD3, BAZ2A, ZBTB21, XPC, SYNGR2, BRWD1, VILL, KMT2B, NRBP1, FLT1, EDARADD, ATP1A1, ZNF148, EGFL7, TRIM59, CST6, CDKN2C, TRIM33, SPTY2D1, CPT1A, SMAD5, IWS1, CILK1, RFC1, EPG5, GCNT3, NIFK, CENPN, SLC43A2, QKI, CA13, DGKA, RYBP, HSPB6, CLGN, CXCL11, TMEM176A, PPP4R3B, SETX, RBM34, MMP2, RANBP1, PRRC2C, LARGE2, HSPD1, CCDC66, CDC42EP4, PROM1, MTUS1, UBR2, IL22RA1, FAM13B, PTP4A2, TIGD2, RC3H2, ELOVL4, TSPAN9, KIF3A, FLOT1, NCKAP1, TLR2, COQ8A, YY1, VSIG8, HMGB2, BRCA2, PKIG, PNPLA2, EIF2AK2, CCDC102B, PAX6, CD2AP, PPP1R42, LIMA1, BCL2, MOV10, TPX2, CSNK2A2, STK17B, FAH, PYCR3, SPECC1L, GCFC2, ASZ1, DEPDC1B, AKT3, POC1A, NARS1, PYROXD1, SECISBP2, GIMAP5, TNNC1, MAOA, GAS2L3, CELSR2, KIF27, TOP2A, CDCP1, POSTN, BRD7, MARCKS, CRACDL, SNW1, N4BP1, ZFR, S100A1, PNPLA8, KIAA0319L, GAS6, MTMR12, ZRANB1, RAD51C, SULF1, DNAJB14, EPB41L5, HOOK1, GABARAP, SECISBP2L, RAB8B, ZMYM5, LIMCH1, RUFY2, TPM3, RNF168, ERC1, TESK2, NFIX, RSPRY1, CFB, SH3RF3, RBM27, SEC23IP, KIAA0586, EEA1, MAP3K2, ACOT4, APOD, EIF4EBP2, STX3, VPS53, TLE2, CPNE3, ZFYVE16, KCNH7, MFAP1, NONO, NUP153, SEPTIN4, ZFP36L1, DYNC1I2, CDH17, AKR1A1, NPDC1, PITX1, AFF1, MAP4K5, AMOTL2, MGST1, CSNK2A1, ANKRD11, GCC2, PEAR1, LRCH3, DNAJC8, PRP4K, SBNO1, COPB1, ERICH5, ZCCHC8, CCDC3, TENT4B, SLC25A37, SRPK1, CPD, SKIL, BOD1L1, SGMS2, PAWR, KPNB1, KNL1, MARCHF8, MED11, CACNB3, OXSR1, GLB1, NMT2, ICAM1, ATP8B1, PRKCI, CXCL10, MED4, TACC1, MGAT5B, S100A4, COL12A1, SEPTIN11, SHKBP1, IL20RA, ZBTB11, TTBK2, RASSF8, TRNT1, N4BP2L2, ZFP57, CLOCK, AGBL5, EXO5, TMEM161B, MT-CYB, PAK2, SLC39A6, SSX2IP, NTN4, GJB6, SCLT1, FAM114A1, EPHA4, MED1, BCLAF3, EHHADH, PDPK1, C1S, RBP4, KLF6, EHF, NES, MAN2B1, KCNK7, DNASE1L1, FLRT2, ADM, RASSF9, GJC1, UNC119B, BTAF1, MCU, TRIP11, TTC14, LY6G6C, CDC5L, CHORDC1, MEF2D, SLC2A1, BIRC6, EIF4G2, PFDN1, THY1, DPYSL2, FERMT3, TTC19, GRIFIN, NHSL1, DKK2, DDX52, AKAP8L, RAP2A, ZBTB16, FBXO44, RPS6KB1, GEMIN8, CEP85, CCP110, BTD, RUFY1, HTRA3, PDE5A, SLCO4A1, AVPI1, TAOK1, RAPGEF3, DHX36, SPINT2, KHDRBS1, MT-ND1, EVC2, DSG2, SCYL2, PCDH7, ANKRD50, MDN1, SLC2A2, LTBP2, KLF3, DNAJB4, GSTP1, LTB4R, SLC19A1, TCF12, SH3BP1, REC114, RTF2, ROBO3, ZNF451, TSTD1, ADGRG6, MYO1C, TLE6, USP32, INPP5D, NUP58, GABARAPL1, IGFBP3, THBS1, EIF4E2, GALNT7, CHD1, ZFHX4, WRN, CUL5, ITGA8, CBX1, LRP5, DGKE, ALS2, CDK16, BARD1, NECTIN4, USP13, DZIP1, PLCD1, PAMR1, HIRIP3, IQGAP3, ISL1, ATP6V0D1, MIMS1, MARK1, PIDD1, TES, UHMK1, ELOA, ITIH5, ANKRD29, SHOX2, CCNK, ACOT7, C1R, C1QTNF2, PPP4R2, SNX16, ARHGAP21, TASOR2, RASAL2, EIF4G1, RAD18, TAGLN, SERPING1, LYSMD3, XRN1, FGD4, MIER1, CCND2, WDR33, BICD1, MIF, THAP5, PHF21A, L1CAM, ZKSCAN8, ZNF106, PRODH, LPP, RALGPS2, PPP2R5E, DOK4, MYH10, WWC1, ATRX, IFT56, KIF2C, KCTD11, ATG4D, FYTTD1, ZNF35, LTB4R2, BACH1, ARHGEF12, SPAG9, PCYT1A, CEBPD, CXCL9, SLC16A6, DCUN1D1, FABP3, SNX24, MAN1A1, DKC1, DHX29, SYT4, FAM76B, DNAJC28, ACOX1, ERI3, BRCA1, FOXO1, TMEM278, KDM2A, HEATR5B, AP2B1, AMD1, SAMTOR, GOLGB1, TBX2, RXYLT1, RABGGTA, EVA1C, MPZL2, MIDEAS, GLI3, TMEM107, EGLN3, SLAIN2, MYBL1, SPOCK2, CARNMT1, TIPARP, BICC1, SPSB4, ZNF596, SLC35G2, PALS1, SLC25A34, PDE4D, DDX54, NNT, AQP11, ARAF, PAK3, GGTA1, PRKAR1B, PMEPA1, NUDT4, UNC5B, KIF11, TNPO1, GNB1L, URI1, ZC3H8, MITD1, IL6ST, KHSRP, CA9, MMP1, LATS1, P4HA3, CBX3, MATR3, ARHGAP5, EPS15, SMC5, SMARCA5, PARD6B, PLOD3, PNN, DCAF1, ACTG2, CENPF, ARAP2, UCP2, TET2, PDS5A, TARDBP, SH3GL3, NFAT5, RANBP6, CEP290, VEGFB, MED13, FGFR1, CCDC134, PIKFYVE, KPNA3, CNOT3, ARB2A, SMS, PHYHD1, FBLN7, TF, PPIG, TREX1, PRKCSH, LACTB, ZMAT2, ZNRF3, RAD54L2, ANKRD26, SSB, FUNDC1, TLL2, CACNA2D1, TMEM119, INHBB, PPP2R1B, SIX3, ZNF367, TOGARAM1, SFN, LIPE, FTSJ3, CREB3L1, DNAI2, SKIC3, UBXN4, SCAMP3, YBX1, SRRM1, CXADR, IL20RB, CCDC190, DENND1A, MLXIPL, OSBPL9, PRPF38B, MPHOSPH10, UTP20, HCFC1R1, USPL1, TBC1D9, CEP152, C1D, S1PR1, MT-ND4, MEST, SLMAP, FAM13C, CD74, CDKL2, BDNF, MERTK, BEX5, ARHGAP42, PABIR2, OSBPL8, TMEM59L, GTPBP4, PKN2, ARGLU1, RRAGC, CLIC3, AKT1S1, E2F8, TRPM7, COG7, CCDC112, ADIRF, DNAJA4, PRPF6, NECTIN3, SEMA3C, VEGFA, SLTM, SEMA3E, FAM162A, GPC4, ASXL2, BMS1, SMARCA1, PCNT, SMNDC1, RRP8, PDCD7

Column: 204_2024_3799_MOESM3_ESM.xlsx-CYP1A1_KO_vs_CTL_Table1a-Unnamed_12
Genes (1375): TRMT6, CLBA1, HCFC1R1, TNFRSF1B, TTK, SLC25A16, PUM2, B3GNT8, AKT1S1, OS9, RPAP3, LRP10, BDP1, ACOX1, C1D, SMCR8, TOE1, MAB21L4, VSIG8, MPZL2, MAST4, TMEM139, SUPT16H, SRFBP1, GRIFIN, SARDH, TLL2, PRICKLE1, TOGARAM1, SH2B2, CHD1, ENO1, TRPM7, DPY19L4, IL22RA1, CCKBR, STAG2, APOA1, ZNF148, MYOF, ADGRG1, MYBBP1A, FGFR1OP2, BTAF1, DGKE, FNIP1, METTL15, PALS1, SSH2, BCL7A, KRAS, SBNO1, RBM34, IFT56, NUB1, CBX5, EIF4ENIF1, UBR2, SPSB2, BTBD19, UACA, TRIM59, SCLT1, EIF4EBP2, SMG1, PFDN1, FBXO44, IPO7, PDSS2, PIK3R3, PPP4R2, HSPB8, KIF11, PAK3, ATP2C1, SLC25A37, CFB, FST, ALS2CL, BDNF, PHLDB2, DNAJC21, S100A5, RBP4, GNB1L, PLCD1, BICD1, KIF15, INHBA, ILF3, G3BP2, NDUFAF2, LIMA1, TPRA1, TARS1, SLF2, ZNHIT6, SETDB2, RSPRY1, RAD21, TOR1AIP2, OTUD6B, SULF1, CTR9, KIF2A, OXSR1, PPIG, ATP13A4, SNX24, TRPC4, ZC4H2, SPTBN2, MAK16, EHD3, DOK4, NPPB, FYTTD1, RASGRP2, MBNL3, AKAP9, CD151, TBX2, ITCH, TET2, DOK7, GTF2IRD1, INO80D, NFATC3, DPAGT1, AGBL5, GEMIN8, PDE5A, PIK3R2, LONRF1, RALGPS2, CACNB3, HGFAC, THAP5, CBX3, MAPKAPK2, ATRIP, MYO5A, MIS18BP1, STK25, CD2AP, NNT, PEAK1, SOS1, GSTP1, LRP5, LZTS3, DGKA, BIRC6, SNRPB2, CDKN1C, TF, GTPBP4, UTP25, ACSF2, QKI, SRRM1, CACUL1, CLMN, PGM5, CRLF3, SDAD1, MORC3, KIF20B, TMEM278, TIMM17B, C1QL1, TJP3, CDK12, SUZ12, CDKN1A, ATP6V0D1, HMGB2, WASF2, LRRFIP2, C2, NXPH4, MAP3K20, MOV10, KDM3B, TAGLN, ACAP2, PLIN2, RANBP6, RBBP5, NIFK, SCAF4, DIS3, DPYSL2, SACS, DHRS12, MT-ATP6, NUPR1, RAD50, P4HA3, VEGFB, ZFP30, TES, PCM1, GEM, UNC13D, TRDMT1, SCAMP3, ESM1, CFL2, EPB41L2, OSBPL9, DFFA, KLF6, C1QTNF2, H1-10, KIF23, IQGAP1, RIOK1, AVPI1, SYNPO2, SPIDR, SNAPIN, FRG1, SIPA1, ARHGEF1, YBX3, PEX11G, CHD3, TLE6, ZCCHC2, EIF4G1, TCF12, CEP152, RAI14, KANK1, CDC5L, PRODH, LAMA1, MKI67, DPH6, RNF24, ANLN, PAWR, RIGI, RBM18, COL27A1, SCNN1B, C1R, SPOPL, LRRC41, IGSF8, ARMC1, CACNA1F, STX3, HOXA5, KCNH7, BRWD1, LARGE2, AVEN, HHEX, GAS7, ANKRD26, CTDSPL2, GOLGB1, MYADM, TNKS2, ZFYVE19, OSGIN2, RPE, NT5E, ETS1, YBX1, MT-ND4, ITGA7, IGFBP3, SMC1A, FILIP1L, STAT1, NARS1, TGFB2, TMCC3, KDM2A, ASPH, CLINT1, SARS1, TRAPPC1, MATR3, ELOVL3, ARID2, CTSA, CCP110, MAP4K5, STXBP5, TSHZ1, PLEKHH3, KMT2C, DNAJC2, PLEKHG2, DKK2, COQ2, COL12A1, FXR1, USP25, APPL1, SLC1A4, MOGS, DXO, DYNC1LI2, NXF1, ITGAV, RNF8, TIMM44, SGMS2, RANBP1, PIP4K2A, CPNE3, UFM1, OTUD3, SERGEF, GFUS, MIMS1, GABARAPL1, PACS1, ST3GAL5, FKBP15, LDHC, TACC1, POLQ, CCND2, NFXL1, MINDY2, RASGRF2, SIX5, TPP2, ADGRL1, PTPN11, USP30, FAM241A, SINHCAF, CLIP1, SHB, GNB4, RBM27, APOD, CELSR2, PABIR2, ZRANB2, PTGS2, FBXO45, HCFC2, PARP14, CHN1, SERPINB2, GJC1, TMEM214, SEC23IP, ERI3, GLI1, PTGES, EXOC5, IL7R, CARNMT1, MYDGF, SPDL1, KIN, DHX29, MAOA, AMOTL2, LMCD1, HERC3, ABTB1, KPNA4, ERICH1, ELOF1, PTP4A2, HEATR5B, SULT1A1, RAPGEF3, ROBO3, TOP2A, AKAP12, TLE1, USP24, TPM3, NRIP1, HOOK1, LPP, DEF6, MMP2, TARDBP, SDF4, ZNF385A, INPP5D, SGO2, TBL1XR1, TMCC1, WRN, LCOR, APOE, RNF168, FAF2, SNX16, PODXL, ITPKA, NCAN, SOX4, ZNF276, ANKRD11, B2M, POLR3GL, TAB2, XRN1, SCYL2, SAMD9, KNL1, MEF2D, ACOT4, TRAF3, KTN1, ZNF318, PPP2R5E, ITIH5, SNW1, RCOR1, COL8A2, TMEM65, AKT3, KLF3, SYNGR3, ITGA1, BEX5, CARHSP1, QPCT, ATP13A3, MAP3K1, CELSR3, WWC1, GCFC2, GAPDH, S100A1, CDC73, TSPAN9, HIRIP3, BCLAF3, FERMT3, APLP1, GSS, GTF3C3, STRA6, EPSTI1, CRIM1, LIG3, PLAT, MYH10, TM7SF2, DGKD, NOL4L, PDLIM5, CAMSAP3, RTN4IP1, MCM10, C1S, DSP, DHX15, LIMCH1, SKIL, FLT1, DDX52, DNTTIP2, GPCPD1, TMEM119, IL6ST, MDC1, OXR1, LATS1, GRK5, HSPB1, DCUN1D1, MLLT10, TRNT1, FCHO1, PYROXD1, TERF1, ZNF236, CPD, PLEKHH2, PHTF2, DDX21, LIN9, DDX27, RC3H1, MED25, USP34, ZMYM5, CEP63, FGFR1, TNFRSF19, CSNK1A1, DNAJC8, GCNT3, FAM174B, POLR1G, UTP20, CCDC174, ARHGAP5, RCAN1, VPS13C, CEP135, CWC22, ZCCHC14, GSTA2, BAZ2A, MRPL2, TMED5, CDC27, EIF4G2, CREB3L2, TNNC1, THY1, R3HDM1, NHERF2, PRR11, PER1, ALPL, IL1RN, ALDH1A3, ATAD5, LTBP2, IFT81, CDC42EP4, AQP9, PRPF38B, POSTN, ARHGAP12, AQP1, GLB1, CLGN, ILK, CCDC134, PPP1R12A, ADAM10, RRAGC, ACKR1, CHRD, ARHGAP30, ASCC1, UNC119B, BCLAF1, SECISBP2, TREX1, ARHGAP42, PITX1, TCERG1, STK10, DDX54, ZNF711, HYCC2, CHORDC1, PUM3, TP53I3, LTN1, MTA2, MFAP1, CRTAC1, SRGAP2, MIA3, WFS1, MTA3, DZIP1, REEP3, EMILIN2, CNOT12, SLC2A4, NSD1, CCDC112, UBN2, ORAI1, GOPC, HAUS3, PDE4D, ADAMTSL4, SMC3, TSPAN15, SLK, LARS1, TRIP11, PDCD6IP, PPP4R3B, CSNK2A2, USP48, LMBRD2, PARPBP, EDARADD, DYNC1I2, ESCO1, TTC19, TSTD1, ATG4D, TSKU, PDPK1, AQP11, CMTM4, CBX1, YPEL3, FAM114A1, CD19, NR4A3, TLR2, ZFX, KIF1A, NTN4, PDCD11, FLRT3, ADM, CEP70, TOR1AIP1, UCP2, ST14, NFAT5, HAND1, PHC2, RFXANK, KHSRP, NPM1, CLU, MALT1, TST, MYEF2, HERC5, SNTB2, CUL4A, KIF2C, MIER3, EGLN3, PODNL1, APEX2, KPNA3, SERPING1, PTPN13, MYO18A, ZC3H8, DDX42, CXCL11, F2RL2, CKAP2L, S100A4, USP32, TCEA1, BMS1, HLTF, SETD2, PNPLA2, ZEB2, ZBTB11, PELP1, ZFYVE16, UPF3B, SNRNP25, CXCL3, RFC1, NEDD4, ZFYVE9, MEST, EMB, HBEGF, SEPTIN5, UBN1, PATL1, RAB11FIP1, SURF1, RRP8, WDR3, U2SURP, FLRT2, BCL2L1, KITLG, ATP6V0A4, SMARCC1, JRKL, HSPD1, TADA2B, UBXN4, PIR, SLC12A7, TRIM33, KCTD11, PCSK6, ISOC2, ICAM1, ARHGEF16, NPDC1, LAMB3, SYCE2, YWHAZ, RPS6KB1, AKAP11, FAM76A, BRD7, CENPN, ATP4B, SETX, PREPL, TMEM107, ARPC1B, ASZ1, HSD17B12, SPINT2, MARCKS, RTF2, PHF2, SLC16A11, GATD1, CHML, PRKAR2B, ACADVL, OSR2, STOX2, BICC1, MAPK6, KMT2E, SAMHD1, PRPF6, RAD54L2, NREP, SPTBN4, EPHA4, TOP1, SHOX2, CASQ2, SEMA3E, NECTIN3, SLMAP, C1QTNF1, USH1C, SMC2, CUL5, CRELD1, CCDC3, TAF4, MAN2B1, B4GALT3, HPS5, CEP290, MED13, ZCCHC9, WDHD1, CCND1, KCTD15, PLEKHA6, ZBTB43, RWDD4, AKAP8L, CEP104, PDCD7, ACTG2, TEX2, PEAR1, WT1, SSB, CXCL9, PYCR3, TIPARP, RAP2A, BOD1L1, FCGR1A, GSPT1, NFRKB, FLOT1, TICRR, ALDH1A2, THUMPD3, EVI5, AMD1, TXLNA, USP45, MAP4, ZDHHC21, HMGN5, SPAG9, ADGRD1, LPGAT1, SKIC3, EPS8, N4BP1, SLC43A2, RAB8B, SLAIN2, TMEM263, VILL, SAMTOR, NOP56, GLYCTK, ALS2, ERLEC1, SEPTIN4, AGRN, CLOCK, GPATCH11, N4BP2L2, ZHX2, ATOH8, DNAJB4, RABGAP1, ANKRD6, BAIAP2, TMEM131, PCYT1A, PRRC2C, PRNP, FABP3, ZNF367, NCR3LG1, GGTA1, TSLIG1, GIMAP7, YIPF3, HSPA12B, DCBLD1, FBLN7, LY6G6C, UBXN2A, RBPJ, MAP3K2, COPS2, SLFN11, ARSG, ANKRD50, JUN, SNX25, MIS12, NOC3L, MAPK11, TKFC, CACNA2D1, SLC16A6, CENPE, ENAH, HSPA4L, SCN4B, ISL1, TCAIM, IGSF3, PWWP2A, RAD18, SYT4, ZC3H13, ARHGEF12, ZFR, BMP7, PLTP, ZFP57, SPTY2D1, ENC1, KMT2A, ATP8B1, L3MBTL2, SIVA1, UHMK1, KIF5B, USPL1, ELOVL4, LARP1B, ARHGAP28, COQ8A, SMURF2, ATP2B4, ARHGAP21, ARHGAP29, STK17B, LTBP1, ICE2, MCU, THPO, CDCA5, EVI5L, ZNF397, ALCAM, TRMT10A, NEK1, ZC3HAV1, GAS6, RERE, RYBP, PMEPA1, NUP153, FAM20C, CDH17, CNRIP1, TMPO, TCIM, TMEM87B, PDZD8, FOXO1, CNIH4, MAP7D3, CPLANE1, TMEM184A, CLN3, BRCA1, DLG1, MLXIPL, ARRB1, FABP5, DNAJC25, ERC1, SPSB4, TMEM87A, PM20D1, ZNF689, LYSMD3, SENP1, PIK3C2A, PRKAR1B, EIF2AK2, DCAF1, ZNF106, ELOA, PKLR, YLPM1, HOOK3, TBC1D23, RSF1, CASK, DNAJC1, NPR3, RALBP1, FLI1, TASOR2, NRBP1, SULF2, UXS1, SHROOM1, DSG2, CALM2, SENP2, KIF13B, MTPN, KHDRBS1, SLC44A2, SP3, ZMYM2, LTBP4, PTGIS, TSR1, ARL6IP1, PSD, ZMAT5, GLCCI1, GCC2, MSL1, IFT43, NAA16, SLC39A6, NIN, BTRC, HECTD1, SMIM11, PNN, SYNGR2, CDK16, GOLGA4, RBBP8, EHHADH, MAP4K2, GNG12, HOXA9, SPECC1L, MYO1C, RHOBTB3, MDN1, TCEAL8, METTL16, ADIRF, MT-CYB, CENPC, TXLNG, SOS2, L1CAM, OSBPL8, EP300, PTN, AP2B1, RASSF9, PPP2R1B, VEZT, TENT5A, IL6, USP2, LYRM2, COPB1, NFKBIA, ERICH5, TMCO1, SUDS3, GAS2L3, PPP1R10, COL4A2, MMP1, CCDC167, CAPRIN1, VEGFC, SIAE, GSDMD, CDCP1, TMEM47, ANKRD29, FN1, DNASE1L1, EPG5, EIF5A2, PHF6, DNAJC9, SH3RF3, DSC3, B3GALT4, RNASEH2A, ARHGAP27, SPEN, AGFG1, JAK2, COL4A3, ATP6V1A, PDIA3, AURKC, ZRANB1, CA9, ZBTB21, URI1, SLC19A1, CPA4, RSRC2, QSER1, AFF4, MUTYH, CACNA1H, SNRNP27, THBS1, SSX2IP, ATP13A2, SYTL4, ETV1, FAM13B, KMT5A, SHKBP1, TBC1D15, E2F7, GALNT7, RUFY2, DIAPH2, DENND1A, NVL, ACOT7, ARF4, REC114, MAGED2, TNFRSF12A, FIS1, AHDC1, PLEKHA3, CXADR, SEPTIN11, ZBTB41, PRRX1, SLC25A28, SLC25A34, DNAJC24, SMNDC1, SAFB2, RABEP1, TMEM245, THAP12, MYBL1, URM1, ZFP90, YTHDC1, COL4A1, CEBPD, TM4SF5, EIF4E2, TDG, TTLL7, SLC26A2, YY1, N4BP2, CEP85, ARID5B, ADAMTS3, TRIM2, CIT, SERTAD4, NETO2, UPF1, MAFG, RIC1, MGST1, FAM13C, NCKAP1, PDAP1, MARCHF8, IGSF5, GABARAP, ODF2, ZZEF1, QPRT, CGAS, DKC1, USP46, CERT1, WBP4, DDX6, TMEM88, RARRES1, CTSK, RC3H2, PRAF2, ZCCHC8, RASA3, MED11, KPNA1, STRN3, PNKD, ZCCHC10, PSIP1, CREB3L1, CIDEB, SIGLEC10, KIF3A, MBNL1, RABGGTA, KRT18, MEAF6, MBOAT1, PLEKHA7, SH3GL3, CNOT3, SIX3, SMC5, NMT2, ACBD5, IGF2, VCAN, INTS6, SLC27A1, GOLM1, TLE4, SSBP2, GEMIN5, UBA1, SMARCA1, PTGDR, MXRA5, ALDH2, ELMO3, ZMAT2, MSL2, TCHP, EEA1, CNTRL, TFAM, USP12, CNOT4, DDX10, BRCA2, SNAPC1, ZNF614, SLC20A2, NFIX, NUP210, OXCT1, TAF15, TNPO1, ARIH1, COL6A1, TAOK1, IFIH1, SMAD7, VPS53, NUCLEOLIN, COMTD1, ALX3, ABCE1, RAPGEF4, ATAD2, PSRC1, SYNCRIP, CRYBG3, PTPA, MTUS1, NECTIN4, MERTK, ZKSCAN8, MVB12B, PLA2G3, EPB41, KLK10, ITGA8, HSPB6, DHX36, HYCC1, XPC, RSPO1, CEP162, IWS1, GATA4, IFI30, PDS5A, ZNF24, KIF5C, BACH1, MEA1, ECM1, ADGRG6, SIRPA, SRPK1, CENPK, CCDC102B, S1PR1, CETN3, USP8, NOL8, ID1, NPAT, CEP250, RASSF8, CIP2A, LAT2, SMARCD1, E2F8, PAX6, SLC12A2, PLBD2, TMEM190, EVA1C, COL18A1, NSG1, PA2G4, TTBK2, VEGFA, MFAP2, RPF2, MOB2, NES, NARF, FNBP4, SLTM, WDR33, PAK2, ADPRHL1, ZNF451, TMEM127, ESF1, THRAP3, CBLL1, MTRR, MIEN1, PRP4K, PCDH7, NPEPL1, ZC3H15, TMTC3, CCDC190, JMJD1C, FBXO34, PPP1R1A, SETD7, SEC31B, CXCL10, SNX9, NTF4, MIER1, ZBTB16, FOXF2, PKN2, DMTF1, TMC6, SLC2A1, ROCK2, MT-ND1, JAM2, CEBPZ, TRAF1, RAD23A, MIDEAS, IL20RA, TM6SF2, COG7, DIXDC1, PALM3, SPATA2L, KPNB1, ZFP36L1, AKR1A1, MIF, TYW3, ZMYM4, PNPLA8, MCRIP1, USP53, NUFIP2, LSR, UNC5B, SEMA3A, ABHD8, ITPKB, PRKAR2A, FBXL17, BARD1, KIF14, GIMAP5, DNAJA4, MBTD1, DNAJC28, DNAJB14, CD74, TMEM170A, SENP5, PBXIP1, NUDT16, CILK1, INHBB, TMEM176A, SERTAD2, PTPRU, MACF1, SWAP70, NONO, JAG2, MTOR, PARD6B, BTBD3, SMARCA5, DEPDC1B, EML4, PGM2, EPS8L1, MSANTD3, ARPIN, LUZP1, TESC, INVS, DDX3X, CYP51A1, LTB4R, DDHD1, NKAPD1, PNRC1, CDC42BPA, CENPF, GPATCH8, ZNF322, IFI35, SECISBP2L, KCNK7, UTRN, MTF2, TANC1, SRP54, INIP, ARAP2, CEP85L, PABPC1, MYO1E, ZC3H11A, YTHDF2, RIF1, SFI1, FBXL6, RXRA, PDCD1, PHF20L1, ASXL2, MPHOSPH10, RALGAPA1, CCNT1, BOLA1

Column: 204_2024_3799_MOESM3_ESM.xlsx-CYP3A74_KO_vs_CTL_Table1b-Unnamed_3
Genes (139): IER3, GALNT7, NNAT, ALX3, CCL2, ACKR1, PKIG, CXCL11, KRT17, GIMAP7, THY1, ANO1, B4GALT6, CPE, ITIH5, TTLL7, HAND1, COL27A1, SERPINE3, ADAMTS15, CXCL5, HEBP2, HCN4, COL17A1, AQP9, KCTD11, PRKCQ, RCAN2, SVOP, COL8A1, CHD5, GPRC5A, ADM2, NAV3, CTSK, NCEH1, HES2, CFB, ICAM1, JAM2, CEBPD, MSANTD3, MMP1, SPP1, TFPI2, WNT5A, MATN2, CDKN1A, RRAD, REC114, ATP4B, GIMAP5, KRT15, CACNA2D1, CXCL3, CLGN, GSS, ACTG2, MPIG6B, BMP2, CCKBR, SLC43A3, LYN, PRELP, ATP6V0A4, IGFBP2, SPTBN4, CDHR1, FLT1, SFRP2, FAM162A, CACNA1F, CD74, DDIT4L, LHX1, DTX4, NELL2, NCAN, ST14, SNRNP25, HSD3B1, PLTP, IGFBP6, SULF2, CA9, PTPRD, GNG11, ACTC1, ALDH1L2, AQP1, SUSD4, IL6R, NCKAP1L, EFR3B, SYNGR2, GPC4, LY6G6C, ARL4D, CAVIN4, FLI1, THSD4, IL20RB, IL1RN, SULT1A1, LTBP1, EFNA5, BEND5, KRT6A, TF, SCN1A, PARM1, GSTA2, LAMB3, KCNK12, PDZRN3, PHACTR2, CA2, MPZL2, ALDH3B1, LMCD1, TSKU, SIX3, DSEL, LAMA1, FCHO1, FERMT3, SACK1A, TIPE3, MACROH2A2, PRR14L, GJB2, ID1, ARSH, TGFBI, SYTL2, LTB4R, BEX2, GRIFIN, TXNIP

Column: 204_2024_3799_MOESM3_ESM.xlsx-CYP3A74_KO_vs_CTL_Table1b-Unnamed_13
Genes (193): TF, SPTBN4, CHRDL1, AKAP6, JAG2, ADD3, LAMA1, GRIFIN, KRT85, MATN2, MED12, ACTC1, ANO1, CLGN, PDPN, CD74, SYNGR2, CXCL3, PLA2G3, ACKR1, PARM1, OPRD1, GALNT7, SLC43A3, KCNMA1, RGL1, SFRP2, CRTAC1, HTRA3, SULT1A1, CACNA1F, LTB4R, ACTG2, ADPRHL1, ALX3, HAND1, BMP2, LMCD1, PDZRN3, KCNK1, SURF1, CPE, FAM162A, CXCL2, PHACTR2, NNAT, KCTD11, IL20RB, SULF2, CIDEB, SLC6A17, TXNIP, ICAM1, S100A2, DDIT4L, AK2, GSS, FBLN7, CXCL5, AQP1, NAB2, NFKBIA, CTSK, AGPAT4, ADM2, NUPR1, DRAM1, JAM2, NAP1L5, MPZL2, ZBTB18, OSR1, RETREG1, KCNK12, SUSD4, TMEM37, TUFM, NES, GRHL3, GPC4, PKIG, IL6, CLBA1, FAM171B, EFR3B, NCAN, ABHD8, CYP1A1, ITPKA, PAMR1, PARD3B, TGFBI, ATP4B, MYO1H, LDHA, MACROH2A2, LY6G6C, IGSF3, MLLT11, HEBP2, C2, RASGRF2, COL17A1, CA2, BEX2, ASS1, LHX1, LTBP1, ARAF, HES2, ARSH, GIMAP7, CCNI, DSEL, DTX4, PLAT, GIMAP5, SIX3, DEF6, PRKCQ, IGFBP2, NEDD4L, AQP11, ST14, KRT6A, AK4, GGT6, LYN, GNG11, NCKAP1L, RUNX1T1, FAH, PRR14L, FCHO1, CCKBR, NDN, PTGS2, FLT1, ANKRD50, CCL2, TSKU, SLCO4A1, CACNA2D1, TLN2, AQP9, REC114, B4GALT6, ADAMTS15, PTPRD, HSD3B1, RAB7B, FERMT3, ID1, SNRNP25, PLTP, CHD5, GSTA2, IL1RN, ARHGAP6, ANO10, NCEH1, COL8A1, MSANTD3, CFB, SACK1A, CDKN1A, KRT15, PRELP, ALDH1L2, GPRC5A, TFPI2, CEBPD, ITIH5, NID1, SVOP, C3, VLDLR, GJB2, TTLL7, IGFBP6, NREP, NAV3, SERPINE3, THY1, FLI1, CA9, LIMS2, MMP1, IER3, NELL2, EGR1, BEND5, WNT5A
